Paper: PMC11836832
Gene lists read by software from the paper's tables and supplementary files (Rummagene). Names were converted to human gene symbols, whatever the organism studied; row order is not kept.

Column: bmjdrc-13-1-s001.docx-0-Biomarker
Genes (170): AARSD1, ABHD14B, ADA, ADAM15, ADGRB3, AKT1S1, ANXA10, AOC1, ASGR1, ATP6V1F, AXIN1, BDNF, BST2, CARHSP1, CASP8, CCL11, CCL19, CCL2, CCL20, CCL23, CCL25, CCL27, CCL28, CCL3, CCL4, CCL7, CD244, CD274, CD302, CD33, CD40, CD5, CD6, CD63, CDCP1, CDH15, CDH17, CEACAM3, CERT1, CETN2, CLSTN1, CRADD, CRIP2, CRIPTO, CSF1, CST5, CTF1, CX3CL1, CXCL1, CXCL10, CXCL11, CXCL5, CXCL6, CXCL8, CXCL9, DEFB4A, DNER, DPEP1, DPEP2, DSG3, DUSP3, ECE1, EIF4B, EIF4EBP1, EPHA10, EREG, FCAR, FGF19, FGF21, FGF23, FGF5, FGFR2, FHIT, FKBP5, FKBP7, FUT8, GBP2, GDNF, GGT5, GPNMB, GSTP1, HGF, HMOX2, HSP90B1, IFI30, IFNL1, IKZF2, IL10, IL10RA, IL10RB, IL12B, IL13, IL15, IL15RA, IL17A, IL17C, IL18, IL18R1, IL2, IL20, IL20RA, IL22RA1, IL24, IL2RB, IL32, IL33, IL3RA, IL4, IL5, IL6, IL7, ILKAP, IMPA1, ING1, ISLR2, KIFBP, KIR2DL3, KIRREL2, KITLG, KLB, LEPR, LIF, LIFR, LTBP3, MAD1L1, MMP1, MMP10, NAA10, NDRG1, NEFL, NGF, NPM1, NXPH1, OSM, PAEP, PFDN2, PHOSPHO1, PLA2G10, PMVK, PPP3R1, PRTFDC1, PSG1, PSME1, PTPN1, PTS, RBKS, RNF31, RPS6KB1, S100A12, SFRP1, SIRT2, SLAMF1, SMOC1, SNCG, SRP14, STAMBP, SULT1A1, TBCB, TNFRSF11B, TNFRSF13C, TNFRSF9, TNFSF10, TNFSF11, TNFSF12, TNFSF14, TPPP3, TSLP, UBE2F, VSTM1, WWP2

Column: bmjdrc-13-1-s001.docx-2-Unnamed_0; bmjdrc-13-1-s001.docx-3-Unnamed_0; bmjdrc-13-1-s001.docx-5-Unnamed_0
Genes (125): AARSD1, ADA, ADAM15, ADGRB3, AKT1S1, ANXA10, ASGR1, AXIN1, BST2, CASP8, CCL11, CCL19, CCL2, CCL20, CCL23, CCL25, CCL27, CCL28, CCL3, CCL4, CCL7, CD244, CD274, CD302, CD33, CD40, CD5, CD6, CD63, CDCP1, CDH15, CDH17, CERT1, CLSTN1, CRADD, CRIP2, CSF1, CST5, CX3CL1, CXCL1, CXCL10, CXCL11, CXCL5, CXCL6, CXCL8, CXCL9, DEFB4A, DNER, DPEP1, DPEP2, DSG3, EIF4B, EREG, FCAR, FGF19, FGF21, FGF23, FGF5, FGFR2, FKBP5, FUT8, GDNF, GGT5, GPNMB, HGF, HMOX2, IFI30, IL10, IL10RA, IL10RB, IL12B, IL15, IL15RA, IL17A, IL17C, IL18, IL18R1, IL32, IL3RA, IL6, IL7, ISLR2, KIFBP, KIR2DL3, KIRREL2, KITLG, KLB, LEPR, LIFR, LTA, LTBP3, MAD1L1, MMP1, MMP10, NAA10, NEFL, NPM1, OSM, PHOSPHO1, PLA2G10, PMVK, PPP3R1, PSG1, PSME1, PTPN1, PTS, RBKS, S100A12, SFRP1, SIRT2, SLAMF1, SMOC1, SNCG, SRP14, SULT1A1, TBCB, TNFRSF11B, TNFRSF9, TNFSF10, TNFSF11, TNFSF12, TNFSF14, VEGFA, VSTM1, WWP2

Column: bmjdrc-13-1-s001.docx-4-Unnamed_0
Genes (126): AARSD1, ADA, ADAM15, ADGRB3, AKT1S1, ANXA10, ASGR1, AXIN1, BST2, CASP8, CCL11, CCL19, CCL2, CCL20, CCL23, CCL25, CCL27, CCL28, CCL3, CCL4, CCL7, CD244, CD274, CD302, CD33, CD40, CD5, CD6, CD63, CDCP1, CDH15, CDH17, CERT1, CLSTN1, CRADD, CRIP2, CSF1, CST5, CX3CL1, CXCL1, CXCL10, CXCL11, CXCL5, CXCL6, CXCL8, CXCL9, DEFB4A, DNER, DPEP1, DPEP2, DSG3, EIF4B, EREG, FCAR, FGF19, FGF21, FGF23, FGF5, FGFR2, FKBP5, FUT8, GDNF, GGT5, GPNMB, HGF, HMOX2, IFI30, IL10, IL10RA, IL10RB, IL12B, IL15, IL15RA, IL17A, IL17C, IL18, IL18R1, IL32, IL3RA, IL6, IL7, ISLR2, KIFBP, KIR2DL3, KIRREL2, KITLG, KLB, LEPR, LIFR, LTA, LTBP3, MAD1L1, MMP1, MMP10, NAA10, NEFL, NPM1, NTF3, OSM, PHOSPHO1, PLA2G10, PMVK, PPP3R1, PSG1, PSME1, PTPN1, PTS, RBKS, S100A12, SFRP1, SIRT2, SLAMF1, SMOC1, SNCG, SRP14, SULT1A1, TBCB, TNFRSF11B, TNFRSF9, TNFSF10, TNFSF11, TNFSF12, TNFSF14, VEGFA, VSTM1, WWP2
